Paper: PMC12297671
Gene lists read by software from the paper's tables and supplementary files (Rummagene). Names were converted to human gene symbols, whatever the organism studied; row order is not kept.

Column: 41467_2025_62201_MOESM3_ESM.xlsx-ST01-Unnamed_2; 41467_2025_62201_MOESM3_ESM.xlsx-ST03-Unnamed_2; 41467_2025_62201_MOESM6_ESM.xlsx-Fig_2-Unnamed_2
Genes (976): MSMB, MAD1L1, PAM, CXCL17, CD209, CA13, CA1, PRKAB1, KYNU, AXIN1, CCL5, ILKAP, ENPP7, FOXO1, ITIH3, AXL, FABP6, FABP9, TNFSF11, CCL27, HS3ST3B1, DKK4, GUCA2A, STC1, EPHA2, GRPEL1, ADA, PLAU, AZU1, F11R, DNAJA2, LILRB1, EFNA4, KLK13, AMY2A, MITD1, LGALS1, CPA1, IL22RA1, MILR1, RNASET2, SETMAR, CD99L2, ODAM, CNTN3, CALB1, FASLG, CES1, VAT1, THY1, HCLS1, GCNT1, ITM2A, GALNT7, LAT2, INPPL1, CD40LG, CHMP1A, ADA2, ROBO1, LTA, CCS, CNTN5, REG1A, DCTPP1, CDHR5, NOS1, GMPR, GGH, EGFR, ICAM4, CLEC10A, SPON1, BACH1, MARCO, ADAM8, GFRA3, ART3, HSPA1A, ROR1, CTRB1, RWDD1, PECAM1, LAIR2, PSPN, NPPC, MSR1, CLEC11A, OBP2B, GNLY, SERPINB8, LAT, VMO1, LBR, GGT5, SCAMP3, ITGB1, SIRT2, AHCY, AMIGO2, CLUL1, FMNL1, PRDX1, EPO, CLEC7A, PHOSPHO1, CD38, SPINT2, NRCAM, IDS, DTX3, MPO, IL4R, PAEP, ERP44, TNFRSF8, IL18R1, TNFRSF14, MASP1, PLXNB2, ANGPTL4, LAMP2, CPA2, TGFBR3, IL15RA, GZMB, FGF5, ROBO2, LRPAP1, CDH5, COL4A1, LAMA4, PSMD9, TFRC, CHRDL2, MATN2, IL17A, ADAMTS13, IRAK4, NEFL, CTSL, NTF3, FCRL6, THBS2, CX3CL1, ASGR1, CA12, HSD11B1, CHRDL1, SULT2A1, GPNMB, NTRK2, CD200R1, CDCP1, MERTK, TNFRSF10B, ANXA3, MIF, GAS6, PSME2, TNFRSF11B, TAFA5, MMP10, PTPRN2, ICAM2, MMP1, EIF4B, FABP5, BAG3, JUN, PSIP1, MNDA, AGRP, CD84, TNFRSF4, FABP4, IL2RA, S100A12, NUDC, TGFB1, FOLR2, PON3, CXCL9, DPP10, SF3B4, CCL16, DBNL, PTPN1, NELL2, OGFR, CCL20, NFASC, TBC1D23, IL17RA, CD300C, CD63, BST1, AHSP, CD46, ERBB3, FLT3LG, CNPY4, DPP4, CR2, PDGFA, LEP, APRT, GKN1, CEACAM8, CXCL10, CNTN4, KIFBP, ACVRL1, LY6D, C1QA, NFATC1, CTSH, CNDP1, PRDX5, CTSZ, LXN, CD2AP, HNMT, GFRA2, TIMP1, AIFM1, COMP, CD207, GLOD4, VCAM1, RSPO1, PCOLCE, FST, NPTXR, TYRO3, SLC39A14, SLAMF7, PLA2G7, CGREF1, ANGPTL1, IFNGR1, PRELP, LILRB2, CDNF, REN, RGMA, NCK2, IGFBP6, CTSO, PDCD6, CXCL6, LTBP2, IL19, BCAM, QPCT, THPO, CCL2, SIGLEC1, PLIN3, TPSAB1, NCF2, SFRP1, CCDC80, CD34, NID1, HLA-E, F2R, CD22, TXLNA, IL1RAP, FADD, TREM2, KIT, TBC1D17, CD276, EPHA1, IGFBP7, USP8, IL33R, TNFRSF6B, BOC, LCN2, MCFD2, TNFRSF13C, PAG1, SPINK5, SPARCL1, NRP2, CST6, CGA, CD300LG, ITGB6, IL6R, SIGLEC10, REG4, SEMA4D, CDH6, FABP1, PPME1, LY9, TNFRSF13B, LYN, APBB1IP, RBP5, CD70, LY96, KRT19, RET, SEPTIN9, ARSA, PIGR, CELA3A, CA4, IFNGR2, CCL28, ICOSLG, PDCD5, GHRL, HEXIM1, BCL2L11, ABHD14B, TRAF2, INHBC, LIFR, PGF, LGALS9, IGSF3, ACP5, LPCAT2, CBLIF, SDC4, NADK, ACAN, EZR, FUCA1, AFP, CDH1, NCAM1, GPC5, COL18A1, DDR1, ACTA2, GLRX, SERPINA12, EPCAM, DDC, EDIL3, ITGAM, NCAN, IGFBP2, CCL25, ADGRB3, CSF3, SPP1, IL18BP, THOP1, FCGR3B, PLPBP, ST3GAL1, TFPI, CCL14, FGR, COLEC12, OMD, LILRA2, MEGF10, FETUB, PDGFRA, DPEP1, MVK, NRP1, PLXNB3, PSG1, IL7R, CDH17, AMY2B, PTGDS, ALCAM, CD48, DCN, HYOU1, FCAR, CA6, SIRPB1, NCR1, CD302, MMP8, MET, BSG, GSTA1, CD164, IGF1R, CTSC, GP6, PVR, APOM, CRTAM, IL17C, TARBP2, SPINK1, BST2, INPP1, CD200, CA5A, VSTM1, TRIM21, CKAP4, LAIR1, IL1RN, ADAM22, ST6GAL1, DECR1, RBP2, CHL1, SIGLEC15, TDRKH, MATN3, TIE1, DNPH1, OMG, LRP11, ITGA6, SPINK4, DUSP3, SCGB1A1, SEMA7A, RP2, IGSF8, NOMO1, ANGPTL2, IGFBP1, GRN, ITGA5, PPP3R1, CTRC, PPP1R2, TIMP4, F9, TGFBI, AGRN, FHIT, SERPINB9, TMSB10, RAB6A, PCSK9, MAP4K5, COL6A3, SLITRK6, FIS1, RTBDN, SELPLG, DPP6, FCN2, IL17D, PPCDC, WFIKKN1, SUSD1, PROK1, DNMBP, TNXB, CD160, SMAD5, VAMP5, EGLN1, MSTN, DFFA, SNCG, PLTP, RELT, OXT, CTSD, HYAL1, HLA-DRA, STX4, CLEC4A, STC2, CHI3L1, IL32, GLB1, FAM3C, IL12B, CC2D1A, PTPRF, SIRPA, IGFBP3, AMN, PRSS27, DPEP2, ACY1, CLEC1B, MMP13, HPCAL1, IL15, TNFRSF10A, OGN, BTN2A1, PBLD, TNFSF13B, FAS, TMPRSS15, SMPD1, CALCA, FCRL5, CLC, FABP2, TFF3, CLEC4C, S100P, GPR37, GH1, CPB1, CHGB, UMOD, SERPINA11, CES2, CRLF1, VPS37A, EDAR, PROC, CLEC5A, IL1R2, CRADD, FUT8, ANPEP, SLIT2, SCARF2, SERPINA9, ADGRG2, B4GAT1, FCRL3, CD4, PTPRS, CCL13, APLP1, TNF, GOLM2, LILRB4, PI3, ISM1, CCL21, PLAUR, NAAA, IL10, ITGB2, C19orf12, CLEC4G, CLEC4D, CCN1, CDKN1A, SSC5D, FKBP5, ADAM15, HAVCR2, NMNAT1, CCL7, STX8, PEBP1, RABGAP1L, SEMA4C, FCRL2, BRK1, FRZB, TGFA, SORT1, CD244, MMP7, CLPP, FCRL1, CXCL1, PCDH1, S100A11, CRELD2, CXCL8, DNAJB1, PXN, PM20D1, TSHB, CD79B, CA3, PRL, GDF2, CRTAC1, DSC2, SMPDL3A, GP2, CCN3, GUSB, DKK3, IGF2R, NTRK3, ANGPTL3, CXADR, DAG1, CXCL3, ADGRE5, UBAC1, EPHB6, TNFRSF21, HNRNPK, CDHR1, PFKFB2, SSB, CCL23, SELP, ADGRG1, SFTPD, DARS1, DLK1, IL6ST, SOST, PIK3IP1, VCAN, CLEC1A, DDAH1, NECTIN2, TNFSF12, ADAMTS16, CD83, MDGA1, LTBR, FGF19, GGT1, LGALS3, CST7, MCAM, DPT, ADH4, METAP1D, DBI, LHPP, TPP1, ERBIN, CD109, BMP6, CD274, IL18, SAMD9L, KEL, CXCL12, ENAH, MLN, TNFSF10, ICAM5, KLRD1, VWC2, MPI, ANG, MEPE, BMP4, LGMN, GDF15, PDCD1LG2, STIP1, CPPED1, SIGLEC5, PTS, ICAM3, ENG, SRP14, REG1B, SELE, IL12RB1, NSFL1C, CA2, GPA33, ITGA11, TLR3, TNFRSF11A, SPOCK1, SCGB3A2, F7, SUSD2, LILRB5, AK1, TFF2, CDH2, NPM1, THBS4, LRRN1, TNC, SHMT1, IL1R1, NOTCH3, BTN3A2, PRCP, NBN, DSG2, CANT1, ADAM23, CD58, ARSB, PILRA, ESM1, ESAM, MFAP5, DPP7, AOC3, SERPINB6, TIMD4, EIF4EBP1, COX5B, NPDC1, MSLN, PTX3, CDHR2, AKT1S1, MB, VEGFD, PILRB, SCG3, CLSTN1, IL10RA, SCARB2, FAM3B, FLRT2, PDGFRB, TNFSF13, EIF4G1, ALPP, CLSTN2, TNFRSF9, CNTNAP2, PEAR1, PADI4, GAL, ENPP5, CSTB, SPINT1, WWP2, DRAXIN, REG3A, ANXA10, POLR2F, OSM, LGALS8, PGLYRP1, RETN, CD99, PPP1R9B, EPHB4, AGER, CRIP2, AREG, TXNDC5, CARHSP1, CCL15, TNFRSF10C, VEGFA, TIA1, VSIG4, ICAM1, DKK1, THBD, FAP, RARRES2, CSF2RA, SLC16A1, DSG4, BPIFB1, PSME1, TST, LPL, IL7, PTH1R, STK11, OPTC, MMP3, CTSB, TBC1D5, CLPS, STAMBP, IGFBPL1, SOD2, FCGR2A, DKKL1, SEZ6L2, CCL24, CDSN, CHIT1, TINAGL1, BID, PLA2G10, CNPY2, CXCL13, PTPRM, TCN2, ELOA, SSC4D, CDH15, EREG, SERPINE1, JAM2, TMPRSS5, LILRA5, PCDH17, FSTL3, SCGN, CXCL16, ENTPD5, KLB, KITLG, NOS3, CCL11, LEPR, LY75, B4GALT1, PKLR, LPO, CCL3, COL1A1, CTSS, GALNT10, NUDT5, ANXA4, CD8A, WNT9A, IL18RAP, CST5, SDC1, ASAH2, BCAN, SKAP1, SEMA3F, PODXL, MME, VNN2, ABL1, MYOC, CDH3, IL3RA, CPM, NME3, SPON2, LSP1, CLEC14A, TNFSF14, CD163, LDLR, OSMR, GALNT3, IRAK1, SCARA5, ADAMTS15, MPHOSPH8, SNX9, RGMB, CD93, CCL17, NOTCH1, JCHAIN, TYMP, IPCEF1, IL17RB, VASN, PRSS8, VPS53, SMOC2, TREML2, ADGRE2, QDPR, PRSS2, CCL26, PAMR1, MEGF9, CDON, MAPK9, MMP9, LACTB2, CLIP2, NUB1, PSMG3, CD177, CXCL5, CST3, TNFRSF1A, PRKAR1A, IFNLR1, CD55, EFEMP1, ZBTB17, ANGPT1, HSPB1, NXPH1, TBCC, KAZALD1, PARP1, LRRC25, AARSD1, CEACAM21, NPTX1, PARK7, KYAT1, TNFRSF1B, PAPPA, PLA2G1B, MEP1B, LAG3, CCL4, NCAM2, HGF, IL6, LGALS4, FCER2, BLVRB, WFIKKN2, CRIM1, PNLIPRP2, ACE2, ENTPD6, ENO2, TCL1A, CD59, IL16, LAYN, RBKS, PLIN1, CD40, LAMP3, OSCAR, WARS1, ULBP2, KLRB1, HSPG2, C2, GDNF, IL10RB, FKBP4, MZB1, KIRREL2, HARS1, BCR, SLAMF1, BAG6, COMT, EFNA1, KRT18, ALDH3A1, LRP1, IL5RA, SLC39A5, CD6, OLR1, MFGE8, CEP43, GLO1, IL36R, SCARF1, ENPP2, TFF1, AMBN, IGFBP4, DRG2, CNTN1, BAX, HMOX1, SIGLEC7, VSIR, FLT1, DNER, EBAG9, COL9A1, XG, TXNRD1, SUMF2, GP1BA, CD74, CRHBP, AGXT, HMOX2, CCN2, PDGFB, CSF1, ALDH1A1, ARHGEF12, PRTN3, PIK3AP1

Column: 41467_2025_62201_MOESM3_ESM.xlsx-ST10-Supplementary_Data_10_Proteome-wide_association_analysis_results; 41467_2025_62201_MOESM6_ESM.xlsx-Fig_5F-Unnamed_0
Genes (123): PILRA, TYMP, CRLF1, IL17RA, AMY2B, PTPRS, SMOC2, TINAGL1, NSFL1C, PSME2, CA1, COLEC12, IGF2R, SPON1, CDON, ANXA4, PRDX1, MATN2, RNASET2, B4GALT1, FKBP4, LYN, LAYN, CD55, ROR1, TGFBR3, TNFRSF1A, HEXIM1, CTSS, ALCAM, ID1, IGFBP2, COL6A3, DBI, HSPA1A, GMPR, EPHB6, TNFRSF1B, ICAM1, DKK3, NCAM2, LRP11, SELP, BOC, NTF3, PLXNB2, CTSB, TYRO3, SLITRK6, ANGPTL4, MIF, NID1, CST3, SPARCL1, CA13, SPON2, CDCP1, NUDT5, PDCD5, CES1, WARS1, VEGFA, IL15RA, DLK1, SIRPB1, LGALS3, EFEMP1, SIRPA, NCK2, PARK7, IL1R1, CX3CL1, IGFBP7, EPHA2, AK1, DSG2, PDGFRB, LGALS4, LILRB2, IL16, CRTAM, ESAM, HAVCR2, LGALS9, ANPEP, PTGDS, IL6ST, CD200, THBS2, NFASC, SCARA5, ENO2, IL18R1, SIGLEC7, CLSTN2, APRT, IL10RB, TNC, RELT, SCARF1, CDNF, AGER, PLAUR, LEPR, TNFRSF11B, NCR1, CHRDL2, PEBP1, TIMP4, MSR1, CD59, EPHB4, TXNDC5, ACVRL1, NRP2, IL33R, AGRN, PAM, SERPINB8, COL18A1, GRN, PEAR1, ANGPTL1

Column: 41467_2025_62201_MOESM3_ESM.xlsx-ST11-Supplementary_Data_11_Transcriptome-wide_association_study_results; 41467_2025_62201_MOESM3_ESM.xlsx-ST11-Unnamed_1; 41467_2025_62201_MOESM6_ESM.xlsx-Fig_5G-Unnamed_0; 41467_2025_62201_MOESM6_ESM.xlsx-Fig_5G-Unnamed_1
Genes (184): VAMP5, PSMG3, BLVRB, APRT, IL17RB, CLEC7A, IFNGR2, NUDC, COLEC12, SAMD9L, SIGLEC7, LGALS9, LYN, LPCAT2, HLA-E, CD83, GRPEL1, RELT, ANGPTL1, HSPA1A, INPP1, ALCAM, SMOC2, SPARCL1, GCNT1, PAM, OSCAR, DSG2, THY1, LEPR, FAM3C, PRKAB1, FIS1, PRDX1, DKK3, CTSS, MILR1, SETMAR, RNASET2, IL16, MAP4K5, MIF, PTS, ITGB6, WARS1, SUSD1, CLSTN2, ANXA4, CDNF, SLC16A1, DNAJB1, AXIN1, HPCAL1, EPHA2, TXNDC5, DAG1, CDCP1, IL10RB, IL15, ICAM1, CD40, PDCD5, AGRN, BSG, LY96, LRRC25, CD4, IL17RA, CSTB, SNX9, F2R, CD276, EPHB4, IGF2R, TGFB1, CDKN1A, PCDH17, PARK7, TGFBR3, NECTIN2, BST2, ANPEP, IL15RA, CRLF1, OSMR, CD38, LAYN, DBI, PLAU, GGT5, AGER, TNFRSF10A, CD59, DBNL, CRELD2, CLIP2, SIRPA, F11R, MSR1, LILRB2, IGFBP7, TAFA5, CRIM1, DLK1, SPOCK1, CXADR, CCN2, HLA-DRA, GMPR, LGALS3, GRN, SIRPB1, EFNA1, B4GALT1, TNFRSF11B, MAD1L1, STX4, LGALS4, CNTN3, LAT, FABP4, CTSB, CARHSP1, CHRDL2, CD55, EPHB6, GLO1, STC2, CD302, KLRD1, PRDX5, PILRA, THBS2, CDH5, PLXNB2, NUDT5, RBP5, EFEMP1, SERPINB8, LTBR, BMP6, TYMP, ADA2, IL33R, PPCDC, MCFD2, NCAM2, CSF1, CST3, SPP1, NSFL1C, CES1, EIF4EBP1, VEGFA, ADGRB3, NFASC, LBR, DNPH1, ABL1, ST6GAL1, TYRO3, PLIN3, BOC, CEACAM21, TNFRSF10C, PPP3R1, BRK1, CDH6, PEBP1, HEXIM1, AMY2B, CLEC1A, AXL, IL18R1, SCARB2, SEMA3F, TNFSF13, SPON1, COL18A1, VPS53, COMT, CRIP2, ADAM15, ANGPTL4
